Paper: PMC10707307
Source: Rummagene, which extracts columns of genes from supplementary tables. Genes are given as human symbols even where the study used another organism, and not in the table's order.

Column: ijms-24-17037.nxml--FABP_Subfamily
Genes (9): FABP1, FABP2, FABP3, FABP4, FABP5, FABP6, FABP7, FABP9, PMP2
